Paper: PMC13686945
Gene lists read by software from the paper's tables and supplementary files (Rummagene). Names were converted to human gene symbols, whatever the organism studied; row order is not kept.

Column: 41586_2026_11065_MOESM3_ESM.xlsx-Fig1_a-test_id
Genes (5): PLOD1, PLOD3, RPS20, RPS21, RPS23
